Paper: PMC11829405
Source: Rummagene, which extracts columns of genes from supplementary tables. Genes are given as human symbols even where the study used another organism, and not in the table's order.

Column: 12964_2025_2086_MOESM15_ESM.docx-0-Genes
Genes (29): GGCT, RPL21, MRPL44, CDK6, MAGT1, SAP18, LIMS1, MRPL1, PPP1CC, ARF4, SFXN1, MRPL12, RPS17, MRPL17, MRPL21, RPL29, SNRPC, RPL18A, MRPS28, MRPL39, MRPL22, MRPL45, JAGN1, MRPL58, CSNK1A1, LDHB, YBX1, RPUSD3, CDA
